Paper: PMC11989465
Gene lists read by software from the paper's tables and supplementary files (Rummagene). Names were converted to human gene symbols, whatever the organism studied; row order is not kept.

Column: jcm-14-02527.nxml-Table_1-Gene
Genes (5): CFI, THBD, CFH, C3, CFB
